Paper: PMC11542085
Gene lists read by software from the paper's tables and supplementary files (Rummagene). Names were converted to human gene symbols, whatever the organism studied; row order is not kept.

Column: 41598_2024_Article_76053.nxml-Table_1-Protein
Genes (11): ABCA12, ABCA8, ABCA9, APOB, ATP2C1, ATP8B4, HDLBP, PITPNM2, PLA2G6, PON1, RNF213
